Paper: PMC4018343
Gene lists read by software from the paper's tables and supplementary files (Rummagene). Names were converted to human gene symbols, whatever the organism studied; row order is not kept.

Column: pone.0097535.s009.xls-Sheet1-Unnamed_1
Caption: were identified. Of these, 115 were up-regulated while 270 were down-regulated (Table S3 and **S4**)  (XLS)  Click here for additional data file
Genes (243): ABCC3, ABCD3, ABLIM2, ABLIM3, ACP3, ACSS1, ACTA2, ADCY7, ADGRB2, ADM2, ADRA1B, AIF1, ALDH1A1, ALPK2, AMPD3, ANXA9, APCDD1, APOBEC3H, APOD, APOLD1, ARHGEF17, ARHGEF37, ARRDC4, ASS1, ASTN2, ATP8A2, B4GALNT4, BEGAIN, BEND6, BMF, BSN, BST2, C10orf67, C1QL4, C2orf72, C2orf81, C4orf36, CA10, CA14, CABP1, CAMK1G, CAMKV, CCBE1, CCDC148, CCM2L, CD36, CD52, CDH1, CDKN1C, CERS4, CHAC1, CHRDL1, CHST1, CLIC5, CLPSL1, COL13A1, COL4A3, CPED1, CSPG4, CSTA, CTCFL, CUX2, CXXC4, CYS1, DCLK1, DCLK3, DDIT4, DHDH, DISP2, DLGAP3, DLK2, DMKN, DNAJC15, DPYSL4, DRD2, DUSP2, EGFLAM, EGR3, ELSPBP1, ENHO, ENPEP, EPB41L4B, EPHB1, ESPNL, FAM20C, FAM228A, FANK1, FBLIM1, FCGR2A, FGF12, FIBIN, FIGNL2, FILIP1, FMNL1, FRY, FTCDNL1, GAL3ST1, GALNT12, GALNT16, GDAP1L1, GDF1, GLI2, GNAZ, GNG4, GPC3, GPR12, GPR153, GRM4, GRM8, H1-0, HAND2, HES7, HHAT, HLA-DPB1, HLA-DQA1, HPCAL4, IFI44, IFITM1, IGDCC3, IGFBP6, IL21R, IL2RB, IMMP2L, INPP5D, INSM1, INSM2, IP6K3, ITGB4, JAG2, KCNG1, KCNH2, KCNJ12, KCNQ1, KIAA1217, KIF25, KLHDC8A, L3MBTL4, LCN15, LEFTY1, LINGO1, LOXL1, LOXL3, LRMDA, LRRTM4, LRTM2, LYPD1, MAGI2, MAN1C1, MAOA, MARVELD3, MDH1B, MEGF10, MFAP4, MGAT3, MGAT5B, MLH3, MME, MMP2, MYBPHL, MYEF2, MYLK, MYO3A, MYOM2, MYT1, NANOS3, NGEF, NOXA1, NRG3, NTF4, NTM, OR13A1, OVOL1, PALMD, PCK2, PEX11G, PKIG, PLA2G3, PLA2G4D, PLA2G7, PMEL, PPM1M, PRDX4, PRR15L, PRR35, PRRT3, PRUNE2, PRXL2A, RAB26, RAPGEF3, RASGRP2, REEP2, RGN, RNF208, RNF32, RPS6KA2, S100A6, S1PR5, SBK1, SCARA3, SGK2, SHISAL2B, SKAP1, SLC12A4, SLC16A12, SLC2A4RG, SLC30A3, SLC35F3, SLC7A7, SLC8A1, SLCO2A1, SLCO3A1, SLIT3, SMCHD1, SORCS2, SOX3, SPTBN4, SRL, ST3GAL3, STON1, STON1-GTF2A1L, SULT1C2, SYCP2, SYNDIG1, TBXT, TDO2, TMEM121, TMEM130, TMEM132E, TMEM8B, TNFAIP2, TOX, TRAF1, TSPAN11, TSPAN18, UBE2L6, USH1G, VIPR1, VSTM2B, VSTM2L, WDR31, WNT3A, WNT8B, ZC3H6

Column: pone.0097535.s008.xls-Sheet1-Unnamed_1
Caption: 385 gene “IDs” were identified. Of these, 115 were up-regulated while 270 were down-regulated (**Table S3**)  (XLS)  Click here for additional data file
Genes (100): ACVR1C, ADAMTS5, AMOT, APOOL, ASB9, BRINP3, C21orf91, CA2, CCDC167, CD2AP, CD44, CFH, CLCN4, CT45A5, CTAG1A, CTNND2, CYSLTR1, DDIT4L, DHRS9, DLGAP1, DSEL, EPHA6, ETNK1, ETNPPL, ETV1, F2RL2, FAM133A, FRG2C, GABRE, GAS2, GFM1, GFOD1, GPATCH2L, GPER1, GPR143, GUCY1A1, HMGN5, HOXA13, HOXB5, HS3ST4, HSPA1B, HUS1B, IKZF3, IKZF5, IL7, ITM2A, KCNA4, KCNV1, KLF8, KLHL4, LRATD1, LRATD2, LRRC66, MAGEA2B, MAGEH1, MT-ND6, NALF1, NPY1R, NRXN1, PCDH11X, PCDH11Y, PCDHA10, PCDHB10, PCDHB11, PCDHB14, PCDHB16, PCDHB2, PCDHB8, PGM2L1, PLAAT3, PLS3, PRKX, PTGS2, RABGAP1L, RARB, RUNX1, SAGE1, SLC25A24, SLC25A32, SLC35A5, SLC5A3, SLITRK4, SMPX, SOX11, SPANXN3, SPIN4, SRPX2, STS, TCEAL5, TCEAL6, TENM1, TNFRSF11B, TRAM1L1, UBE2Z, UNC5D, VSNL1, VTI1A, WWC3, ZNF347, ZNF385D
